Paper: PMC4599295
Source: Rummagene, which extracts columns of genes from supplementary tables. Genes are given as human symbols even where the study used another organism, and not in the table's order.

Column: oncotarget-06-16638.nxml--Unnamed_0
Caption: To evaluate the effects of miR-200b-**3**  Loss of 3ʹUTR in genes with miR-200b-3p and miR-200b-5p seed sitesTarget geneAHRALG2AQRBTBD1CHSY1CPNE3EPT1FZD3HNRNPUKCTD12LAP3NAMPTORC2PCMTD2PPRC1RAP2ASDPRUBE3AUHMK1UHRF1BP1USP22WDFY3
Genes (22): CAST DUSP1 ROCK2 RNGTT UBE2B TRIM33 BAP1 RRP15 ABI2 JUN ELL2 DLC1 CYTH3 DOCK4 KIF1B WIPF1 USP46 ELK4 ZMAT3 COX7C WDR91 HS3ST1

Column: oncotarget-06-16638.nxml--miR-200b-5p
Genes (22): PPRC1 BLTP3A BTBD1 USP22 KCTD12 CHSY1 SELENOI UHMK1 HNRNPU CAVIN2 PCMTD2 AQR ALG2 AHR NAMPT UBE3A CPNE3 RAP2A ORC2 LAP3 FZD3 WDFY3
